Paper: PMC12022197
Source: Rummagene, which extracts columns of genes from supplementary tables. Genes are given as human symbols even where the study used another organism, and not in the table's order.

Column: 262_2025_Article_4031.nxml-Table_1-Gene
Genes (9): GAPDH, HK2, IL10, MRC1, PFKFB4, PFKP, PKM, STAT2, USP5
